Source: Rummagene, which extracts columns of genes from supplementary tables. Genes are given as human symbols even where the study used another organism, and not in the table's order.

Genes (17): IRF4 EMSY FANCL PTPRS KAT6A RAD21 JAK1 H3C13 LRP1B SLIT2 RAD51D PIK3CD SPTA1 NOTCH3 POLD1 LZTR1 ROS1
Column: DataSheet_1.docx-0-Gene
Caption: valuable insights that may have therapeutic implications for combating EBV-related diseases and cancer ( **Supplementary Figure 3**)  Complex interaction between EBV and STAT3 in lympohcytes. EBV binding/entry rapidly activates STAT3 via JAK protein. STAT3 can also be activated at Y705 by LMP1 in cooperation of cellular proteins. STAT3 can transcriptionally activate LMP1 and cellular PCBP2; PCBP2 represses EBV lytic genes. EBV: Ebstein-Barr virus; LMP1: latent membrane protein 1; PCBP2: poly(rC)-binding protein 2; STAT3: signal transducer and activator of transcription 3 ((adapted from reference # (25))  Click here for additional data file

Paper: PMC10640977
